Paper: PMC10074679
Source: Rummagene, which extracts columns of genes from supplementary tables. Genes are given as human symbols even where the study used another organism, and not in the table's order.

Column: 13567_2023_Article_1162.nxml--Protein_ID
Caption: in common. The proteome of the quarter infected with S. uberis was considerably larger (**1**)  Proteins that were found to be enriched in quarter milk samples infected with Staphylococcus aureus and Streptococcus uberisStaphylococcus aureusHSTNPRG3RETNCRISPLD2MGC140461TIMP3PRG3.1H2AC21SNRPD3KRT6CLOC100299281Streptococcus uberisCATHL7NANSMICU2PXNLOC112445465MYL1HSPA6UBL3RAC1TMSB4PTGDSHMGN2
Genes (17): CRISPLD2 H2AC21 HMGN2 HSPA6 KRT6C MICU2 MYL1 NANS PRG3 PTGDS PXN RAC1 RETN SNRPD3 TIMP3 TMSB4X UBL3
